Paper: PMC2491643
Gene lists read by software from the paper's tables and supplementary files (Rummagene). Names were converted to human gene symbols, whatever the organism studied; row order is not kept.

Column: 1471-2164-9-328.nxml--Gene_Symbol
Caption: gene [12]. Comparisons of the detection regions between different technologies are listed in Table **6**  Comparison of the probing locations for the discordant genes between RT2 Profiler PCR Arrays and other gene expression measurement systems in the MAQC studyFURINRB1ABCD1BAG1BAG4CDK5R1IGFBP5JAK2
Genes (41): ABCD2, ADM, ANXA5, BAG1, BRCA2, CCNA2, CDK9, CDKN1A, CXCL8, CYP1B1, DAD1, DPP4, FADD, FGF9, FOXA1, FURIN, G6PD, ICAM1, IGF2R, IGFBP2, IGFBP5, INPPL1, JUN, KCNS3, KDR, KIT, LDLR, MAP2K6, MAP3K14, MX2, MYB, MYC, PTGS2, RAD52, RARA, RB1, SELE, SLC2A1, SOD1, TLE5, TYMS

Column: 1471-2164-9-328.nxml--Gene_Symbol_1
Genes (30): ABCC2, ABCD1, ABCG5, AFP, APC, APOB, APOH, BAG4, CCL20, CDK5R1, CHEK1, CHGA, COL1A1, CSNK2A2, DRD5, EDN1, EGFR, EIF2AK2, ERBB4, GFAP, IGF2, IGFBP1, JAK2, JUNB, KCNC1, MIF, MMP1, RAD51, STAT4, TFF1

Column: 1471-2164-9-328.nxml--Gene_Symbol_2
Genes (19): ACTB, ANXA1, ARHGDIB, ATP1B2, B2M, CDK8, DAP, ERCC5, GAPDH, GSTP1, GSTT1, HPRT1, NTRK3, PCNA, POLR2A, PPP3CA, PTCH1, RPL13A, TP53

Column: 1471-2164-9-328.nxml--Unnamed_0
Genes (8): ABCD1, BAG1, BAG4, CDK5R1, FURIN, IGFBP5, JAK2, RB1
